Paper: PMC11480102
Source: Rummagene, which extracts columns of genes from supplementary tables. Genes are given as human symbols even where the study used another organism, and not in the table's order.

Column: 41598_2024_73239_MOESM2_ESM.pdf-0-Gene_Symbol
Genes (12): FANCA ITCH NEDD4 PML SMURF1 SMURF2 SOCS3 SYVN1 TRIM27 TRIM5 WWP1 WWP2
